Gene lists read by software from the paper's tables and supplementary files (Rummagene). Names were converted to human gene symbols, whatever the organism studied; row order is not kept.

Genes (14): ZC3H12B REPS2 SLCO6A1 VSIG1 FRMPD3 MAN2A1 TEX11 CDKL5 HUWE1 BRWD3 FOXP3 FRMPD4 ADGRV1 PCSK1
Column: pgen.1005427.s009.pdf-0-GENE
Caption: 6-like (ERCC6L) and TSR2, 20S rRNA accumulation, homolog (S. cerevisiae) (TSR2) genes (Table 1, **S1 Table**)  List of filtered sequence variants.(PDF)  Click here for additional data file

Paper: PMC4512707
